Gene lists read by software from the paper's tables and supplementary files (Rummagene). Names were converted to human gene symbols, whatever the organism studied; row order is not kept.

Genes (10): ADRB2, CYSLTR1, HRH1, MMP9, NOS2, NR3C1, PTGS1, PTGS2, TACR1, TRPV1
Column: pone.0341172.s001.xlsx-Degree_top_10-Unnamed_1; pone.0341172.s004.docx-1-Name

Paper: PMC12818737
